Gene lists read by software from the paper's tables and supplementary files (Rummagene). Names were converted to human gene symbols, whatever the organism studied; row order is not kept.

Genes (11): AICDA, APOBEC1, APOBEC2, APOBEC3A, APOBEC3B, APOBEC3C, APOBEC3D, APOBEC3F, APOBEC3G, APOBEC3H, APOBEC4
Column: main.nxml--Gene
Caption: species with expanded APOBEC3 repertoires and the ERVs were enriched for G-to-A mutations [38] (**Table 2**)  Viral restriction property of the seven APOBEC3 enzymesAPOBEC3AAPOBEC3BAPOBEC3CAPOBEC3DAPOBEC3FAPOBEC3GAPOBEC3H

Genes (7): APOBEC3A, APOBEC3B, APOBEC3C, APOBEC3D, APOBEC3F, APOBEC3G, APOBEC3H
Column: main.nxml--APOBEC3_Genes

Paper: PMC7539941
